Gene lists read by software from the paper's tables and supplementary files (Rummagene). Names were converted to human gene symbols, whatever the organism studied; row order is not kept.

Genes (16): ABCG1, ELFN2, EPPK1, FERMT1, FLG, GJB5, KLF4, KRT14, KRT6A, MN1, MXRA5, PCDH1, RASGRF2, STRA6, TNXB, TP63
Column: aaw0946_Tables_S1_to_S4.xlsx-Supplement_Table_3-Genes_upregulated_by_p63mutDBD
Caption: Table S1

Genes (1103): A4GALT, ABCA1, ABCA12, ABCA2, ABCA7, ABCG1, ABHD11, ABHD15, ABI3, ABI3BP, ABLIM1, ABLIM3, ACHE, ACKR3, ACSS2, ADAM15, ADAM8, ADCY3, ADCY4, ADGRA1, ADGRB1, ADGRE2, ADGRG1, ADPRHL1, ADRA2B, ADSS1, AFDN, AGAP3, AHDC1, AHNAK2, AIF1L, AIRE, AKR1C1, AKR7A3, ALDH3B1, ALOX12B, ALPG, AMN, ANGPTL2, ANKRD13B, ANO8, ANXA8L1, AOC1, APC2, APLN, APLNR, AQP1, AQP3, AQP5, ARAP1, ARC, AREG, ARHGAP27, ARHGAP30, ARHGAP39, ARHGAP42, ARHGAP44, ARHGEF10L, ARK2C, ARRDC2, ASCL2, ASPG, ASPNAT, ASS1, ASTL, ASTN1, ATG16L1, ATG9B, ATOSB, ATP1A1, ATP2A3, ATP6V0C, AZGP1, B3GALT4, B3GALT5, B4GALNT3, BAHD1, BAIAP2, BAK1, BCL3, BCL9L, BDKRB2, BEST2, BHLHE40, BICDL1, BIN1, BMP1, BMP2, BMP6, BMP8A, BRINP2, BTC, BTN3A3, C10orf105, C11orf21, C11orf87, C11orf91, C14orf132, C1QL3, C1QTNF6, C1orf116, C1orf21, C1orf210, C5AR2, C6orf15, CABLES2, CACNA1I, CACNA2D2, CACNB1, CACNG4, CACNG8, CADM3, CALCOCO1, CALHM1, CALML5, CAMK2B, CAMSAP3, CAPN1, CAPN3, CAPN5, CAPS, CARMIL3, CASP10, CASZ1, CBFA2T3, CCDC68, CCDC69, CCK, CCNA1, CCR4, CCRL2, CD177, CD24, CD248, CD300C, CD52, CD55, CD7, CD79A, CD81, CD83, CDA, CDC42EP4, CDH1, CDH15, CDH16, CDHR5, CDK18, CDKN1C, CDON, CDS1, CDSN, CDYL, CEACAM7, CELSR1, CEP164, CEP170B, CES2, CES4A, CFAP157, CGN, CHD5, CHGA, CHMP4C, CHRD, CHRM1, CHRM4, CHRNA3, CHRNA4, CHRNB4, CHST1, CHST11, CHST3, CHST6, CKB, CKM, CLC, CLCN2, CLCN5, CLDN4, CLDN5, CLDN7, CLEC3B, CLIC3, CLIC5, CLU, CNFN, CNGA3, CNGB1, CNTFR, COBL, COL11A2, COL23A1, COL4A3, COL4A4, COL6A1, COL9A3, CORO1A, CORO2A, CORO2B, COX6B2, CPAMD8, CPLX1, CPNE6, CPNE7, CPNE9, CPT1A, CRABP2, CRACR2B, CRB2, CRCT1, CREB5, CRHBP, CRIP2, CRIP3, CRLF1, CRYBA2, CRYBG2, CSF1, CSF2, CST1, CST2, CST4, CSTB, CTH, CTSL, CTSS, CTSW, CXADR, CXCL1, CXCL6, CXCR3, CXCR4, CXXC1, CXXC5, CYFIP2, CYP1A1, CYP1B1, CYP2S1, CYP3A5, CYP4F22, CYP4F3, CYSRT1, DAB2IP, DAGLA, DCHS1, DDAH2, DDR1, DDX60L, DES, DGAT2, DHRS2, DISP2, DLK1, DLX3, DMKN, DNAAF3, DNAJC15, DNASE1L2, DNM1, DNPEP, DOK4, DOK7, DPEP1, DPP4, DPYSL2, DRAP1, DSG3, DUOX1, DUOX2, DUOXA1, DUSP18, DUSP8, DVL1, E2F2, EBF1, ECE1, ECEL1, EDN2, EEF1A2, EEIG1, EFNA1, EFNA3, EFNB1, EHBP1L1, EHF, ELF3, ELF4, ELFN1, ELFN2, ELOVL1, ELOVL7, EML1, ENDOD1, ENHO, ENTPD8, EPB41L4B, EPHB2, EPHB6, EPM2A, EPPK1, EREG, ESAM, ESPN, ESYT3, ETV1, ETV4, ETV7, EVPL, EXOC3L1, EXOC3L2, EXOC3L4, EYA4, F11R, FA2H, FABP3, FAM107A, FAM135A, FAM178B, FAM180B, FAM20A, FAM25A, FAM53B, FAM89B, FASN, FAXDC2, FBP1, FBXL16, FBXL6, FBXO2, FBXO27, FBXO31, FCGBP, FCRLB, FERMT1, FGF17, FGF18, FGFBP1, FGFBP2, FGFR3, FGFRL1, FGR, FKBP1B, FLG, FLNB, FLRT2, FLVCR2, FOLR3, FOSL1, FOXC1, FOXN1, FOXO6, FOXQ1, FSCN1, FUT1, FXYD3, GABRD, GAD1, GALNT12, GALNT14, GALNT9, GALR2, GAREM1, GAS2L2, GAS7, GAST, GATA5, GCNT3, GDA, GDAP1, GDPD2, GDPD5, GFPT2, GFRA1, GFUS, GGT1, GIPR, GIT1, GJB2, GJB3, GJB4, GJB5, GLB1L2, GLDN, GLI1, GLIPR2, GLUD1, GLUD2, GPAT3, GPR132, GPR153, GPR161, GPR37L1, GPR68, GPR83, GPRC5A, GPRC5B, GPRC5C, GPRIN2, GRB7, GRHL1, GRHL3, GRIN1, GRIP2, GRM2, GRM4, GRN, GSR, GUCA2B, H2AC6, H2BC5, H3C4, HAND1, HBA1, HBA2, HBB, HBZ, HCN3, HEG1, HELZ2, HES2, HFE, HGF, HHATL, HHIPL2, HID1, HLA-A, HLA-B, HLA-C, HLA-DQB1, HLA-F, HMCN2, HMGA1, HNF4A, HPCAL1, HPCAL4, HPGD, HR, HS3ST6, HS6ST1, HSD11B2, HSD17B8, HSD3B7, HSPA12B, HSPA1B, HSPA6, HTRA3, HYAL1, ICOSLG, IFI30, IGF2, IGFBP1, IGFBP6, IGFL2, IGFN1, IGHMBP2, IGLON5, IGSF3, IGSF8, IGSF9, IGSF9B, IL16, IL17RD, IL1RN, IL20RB, IL22RA1, IL23R, IL32, IL33R, IL36B, IL36RN, INPP1, INPP5D, INSYN2A, IP6K3, IQANK1, IRF1, ISG20, ISLR2, ITGAX, ITGB3, ITGB4, ITGB7, ITGB8, ITPR3, IVL, JCAD, JPH3, JPH4, JUNB, JUP, KAZALD1, KCNAB2, KCNF1, KCNH2, KCNJ12, KCNK1, KCNK10, KCNK7, KCNMA1, KCNN3, KCNN4, KCNQ3, KCNQ4, KCNS2, KCP, KCTD1, KIAA1671, KIF1A, KIF21A, KIF26A, KIFC2, KISS1R, KLC3, KLF10, KLF13, KLF3, KLF4, KLHL21, KLK1, KLK10, KLK11, KLK12, KLK13, KLK14, KLK5, KLRG2, KPRP, KREMEN1, KREMEN2, KRT13, KRT14, KRT15, KRT16, KRT17, KRT3, KRT4, KRT5, KRT6A, KRT6B, KRT6C, KRT8, KRT80, LAD1, LAMA5, LAMB3, LCN10, LCN12, LCN2, LCN6, LGALS9, LGALS9C, LGI3, LHFPL2, LILRA3, LILRB2, LIMS2, LINGO1, LLGL2, LMO2, LPCAT3, LPCAT4, LPO, LRP8, LRRC71, LRRC8A, LRRC8B, LSP1, LTA, LTBP3, LTF, LY6D, LY6E, LY6G6C, LYNX1, LYPD2, LYPD3, MAB21L4, MAFA, MAFB, MAFF, MAL, MAL2, MAN1A1, MAP3K11, MAP3K21, MAP7D1, MAPK13, MAPK8IP2, MAPKAPK3, MAPT, MARVELD3, MAST4, MAT1A, MATK, MB, MBNL3, MDFI, MED29, MEDAG, MEGF9, METRNL, MGAT3, MIDN, MISP, MMP15, MMP28, MN1, MNMIP1, MNT, MPZL3, MRGPRE, MRGPRF, MROH6, MSR1, MUC12, MUC2, MUC3A, MUC4, MUC5AC, MYBPC3, MYEOV, MYO15A, MYO15B, MYO18A, MYO1G, MYO5B, MYO7A, MYRF, N4BP3, NACAD, NATD1, NCALD, NCAN, NCCRP1, NCF2, NDRG1, NEBL, NECTIN1, NECTIN4, NFATC2, NFE2L3, NFKBIA, NGEF, NGFR, NHERF1, NHERF2, NHLRC3, NHSL3, NIBAN2, NINJ1, NKD1, NKPD1, NLRC3, NMB, NODAL, NOS3, NOVA2, NPPC, NPSR1, NPTX1, NPY1R, NRARP, NSG1, NSMF, NTNG1, NTRK1, NTRK3, NTSR1, NXF3, NXT2, NYNRIN, OAF, ODC1, OGDH, OLFML2A, OPTC, OSBP2, OTOF, OTP, OTUD7A, OVGP1, OVOL1, P2RX5, P2RY2, P2RY6, PAMR1, PAQR4, PAX2, PAX8, PC, PCDH1, PCDH12, PDC, PDE2A, PDE4D, PDGFB, PEAR1, PHF24, PHLDA2, PHLDB3, PHOSPHO1, PHYHIP, PI16, PIM1, PITPNM1, PITPNM2, PITPNM3, PITX1, PKD1, PKLR, PKNOX2, PKP1, PKP3, PLA2G15, PLA2G4F, PLAAT2, PLAT, PLBD2, PLCB3, PLCD1, PLCD3, PLCG2, PLCXD3, PLEC, PLEK2, PLEKHG3, PLEKHG5, PLEKHH1, PLEKHO2, PLK5, PLLP, PLXNA2, PLXNA4, PMP22, PNMA2, PNOC, PNP, PNPLA1, PNPO, PODXL, POLH, PORCN, POU2F3, PPARGC1B, PPL, PPM1N, PPP1R16A, PPP1R3G, PPP1R9A, PPP2R2B, PPP2R2C, PPT2, PRB1, PRB2, PRDM1, PRICKLE4, PRKCD, PRMT2IP, PROM2, PROSER2, PRR15, PRR35, PRRT4, PRSS3, PRSS56, PRSS8, PSAPL1, PSCA, PSD, PSORS1C2, PSTPIP1, PTAFR, PTGDS, PTGER1, PTGES, PTHLH, PTK2B, PTP4A3, PTPRB, PTPRE, PTRH1, PUSL1, PXDNL, PYGB, RAB37, RAET1L, RALGDS, RAP1GAP2, RARG, RASD1, RASGRF2, RASL10A, RASL12, RASSF5, RBM47, RBP4, RBPMS2, RD3, RDH12, RELA, RETREG1, RGCC, RGL1, RGL3, RGMA, RGS4, RGS9, RHBDF1, RHBDL2, RHCG, RHOD, RHOF, RHOU, RHPN1, RILP, RIN1, RIPOR1, RNF125, RNF167, RNF223, RNF24, RNF39, ROBO2, ROBO4, RPS6KA5, RPTN, RRAD, RRAGD, RTL9, RTN4R, RTN4RL2, RUNDC3A, S100A10, S100A11, S100A14, S100A3, S100P, SACK1A, SACK1B, SACK1C, SALL1, SBF1, SBK1, SBSN, SCAND3, SCARA5, SCEL, SCGB3A1, SCN1B, SCN3B, SCN4A, SCNN1A, SCNN1B, SCNN1D, SCRIB, SCRT1, SDR9C7, SDSL, SEMA3B, SEMA3G, SEMA4D, SEPTIN9, SERPINA1, SERPINB5, SFN, SGCA, SGCG, SH2D2A, SH2D3A, SH3BGRL3, SH3GLB2, SH3RF2, SH3TC1, SHANK3, SHE, SHISAL1, SHROOM4, SIGLEC1, SIGLEC11, SIGLEC15, SIGLEC9, SLAMF9, SLC10A6, SLC12A7, SLC16A4, SLC17A7, SLC22A5, SLC25A27, SLC25A29, SLC26A9, SLC28A3, SLC31A2, SLC35E4, SLC35F3, SLC38A3, SLC39A4, SLC45A4, SLC48A1, SLC4A11, SLC67A1, SLC6A3, SLC6A7, SLC6A8, SLC7A8, SLC8A2, SLC8B1, SLC9A3, SLC9A8, SLCO4A1, SLFN13, SLPI, SLURP1, SMIM10L2A, SMIM24, SMIM5, SMOX, SNAPC4, SNED1, SNX21, SORCS2, SORL1, SOST, SOX13, SOX15, SOX18, SOX8, SOX9, SP6, SPIB, SPINK1, SPN, SPNS2, SPON2, SPRR1B, SPRR2D, SPRR2E, SPRR3, SPRYD3, SPSB3, SPSB4, SRCIN1, ST14, ST3GAL4, ST6GALNAC1, ST6GALNAC2, STAB1, STAC2, STARD5, STARD8, STMN3, STRA6, STX11, STXBP1, SYK, SYN1, SYT1, SYT2, SYT7, TAC3, TACR1, TAF3, TAMALIN, TAT, TBC1D2, TCEA2, TCF7, TCHH, TCN2, TEDC1, TFEB, TGM1, TGM5, TH, THBD, THEM6, TIAM1, TIE1, TIGAR, TIMP1, TINF2, TIPE3, TLE3, TLR10, TLR6, TLX2, TM7SF2, TMBIM1, TMC6, TMC8, TMEM120B, TMEM131, TMEM132A, TMEM151A, TMEM229B, TMEM238L, TMEM265, TMEM54, TMEM63C, TMEM86A, TMEM92, TMIGD3, TMOD1, TMPRSS2, TNF, TNFAIP2, TNFRSF21, TNFRSF25, TNFRSF9, TNK2, TNNC1, TNNI3, TNNT1, TNNT3, TNS4, TNXB, TP63, TPCN2, TPO, TPPP, TPPP3, TPRA1, TPRG1L, TRABD2A, TRARG1, TREM2, TRIM29, TRIM3, TRIM36, TRIM47, TRIM9, TRPA1, TRPM6, TSKU, TSPAN1, TSPAN11, TSPAN32, TTC22, TTC39A, TUBB4A, TUSC2, TYK2, TYRO3, UBE3D, ULK1, UNC13D, UNC45B, UNC5B, UNC5CL, UPK3B, USF1, USH1C, USP54, UTF1, VAMP8, VASN, VAX2, VCAN, VENTX, VGF, VIPR1, VSIG10L, VSIG2, VSIG8, VSIR, VWA1, VWA2, WDFY4, WFDC5, WFIKKN1, WIPF3, WLS, WNT11, WNT16, WNT4, WNT6, WNT7B, WNT9A, WNT9B, WRAP73, XG, XPNPEP2, YPEL2, ZBED2, ZBTB42, ZBTB46, ZBTB7B, ZBTB7C, ZC3H11D, ZFYVE28, ZMIZ1, ZMIZ2, ZNF114, ZNF185, ZNF219, ZNF296, ZNF365, ZNF385A, ZNF423, ZNF467, ZNF488, ZNF804A, ZNF81
Column: aaw0946_Tables_S1_to_S4.xlsx-Supplement_Table_3-Genes_upregulated_by_p63mutSAM
Caption: Table S1

Genes (1148): ABCA6, ABCC11, ABCG2, ABCG4, ABHD14A, ABHD3, ABLIM2, ACAT2, ACBD4, ACLY, ACOX1, ACP5, ACSL1, ADAD2, ADAM7, ADAMTS14, ADAP2, ADGRF1, ADGRF4, ADORA2B, ADRA2C, AFAP1L1, AFMID, AGAP1, AGBL5, AGPAT2, AGR3, AK1, AKAP1, AKAP19, AKR1D1, AKT1, ALDH3A1, ALDH3A2, ALDOC, ALG12, ALOXE3, ALPP, ALS2CL, AMACR, AMPD3, ANKDD1B, ANKMY1, ANKRD24, ANKRD53, ANKRD63, ANKRD65, ANO1, ANO4, ANO9, ANXA8, ANXA9, AP1M2, AP1S3, AP5B1, APOA1, APOA4, APOBR, APOE, APOL4, AQP6, AQP7, ARAP2, ARG1, ARHGAP23, ARHGAP25, ARHGAP26, ARHGAP40, ARHGAP45, ARHGEF10, ARHGEF16, ARHGEF19, ARHGEF26, ARHGEF6, ARID3B, ARL11, ARRB1, ARSI, ART5, ASAP2, ASCL5, ASIC3, ATAD3C, ATP1A3, ATP1B2, ATP23, ATP5F1D, ATP6V0A1, ATP6V0D1, ATP9B, AUTS2, AVP, AXIN2, B3GNT2, B3GNT7, B3GNT8, B4GALNT2, B4GALNT4, BAD, BAG1, BAIAP2L2, BAIAP3, BARX1, BBS7, BCAM, BCAS1, BCL2L11, BCL6B, BCL7A, BCR, BHLHE23, BICD2, BLCAP, BLOC1S3, BLVRB, BMF, BMP8B, BNIPL, BRD3, BRF1, BSG, BSN, BSPRY, BTBD8, BTBD9, C10orf95, C16orf54, C1QTNF12, C20orf204, C6orf132, C7orf57, CA4, CA6, CACNA1G, CACNA1H, CACNA1S, CADM4, CALML3, CALY, CAMK2A, CAMKK2, CAPN8, CARD10, CARNS1, CARS1, CASKIN1, CASKIN2, CAST, CASTOR1, CAT, CBARP, CBX4, CCDC12, CCDC120, CCDC13, CCDC146, CCDC197, CCDC24, CCDC6, CCDC74B, CCDC85C, CCER2, CCN6, CCNI2, CCS, CD14, CD5, CD58, CD9, CDC34, CDC42BPG, CDC50B, CDCP1, CDH23, CDH24, CDH3, CDHR1, CDK2AP2, CDK5, CEACAM5, CEACAM6, CEBPA, CEBPB, CEL, CELF4, CELSR2, CENPW, CENPX, CEP131, CEP76, CERS1, CFAP100, CFAP251, CFAP65, CFAP74, CFD, CFTR, CGNL1, CHAD, CHADL, CHD7, CHI3L1, CHST15, CHSY1, CIB3, CIC, CIDEA, CILP, CILP2, CIMAP2, CIPC, CISH, CITED4, CKMT1A, CKMT1B, CLCA2, CLIP1, CLMB, CLN3, CLN8, CLSTN1, CLTB, CMIP, CNGA1, CNKSR1, CNNM3, CNNM4, COL17A1, COL18A1, COL21A1, COX6A1, COXFA4L2, CPA4, CPLX2, CPS1, CPSF1, CRB3, CREG1, CREG2, CRIP1, CRNN, CROT, CRYM, CSDC2, CSF1R, CST11, CST3, CST6, CSTA, CTDP1, CTNND1, CTSD, CTSH, CTSV, CTXN1, CX3CL1, CXCL16, CYB561D1, CYGB, CYP24A1, CYP2W1, CYP4B1, CYP4F11, CYTH1, DAG1, DAGLB, DAPP1, DBH, DBNDD2, DCXR, DEAF1, DEDD2, DEF8, DEFB1, DEGS2, DENND1C, DGAT1, DGCR2, DGKQ, DHCR7, DHRS1, DHRS3, DIO3, DIPK1C, DKK4, DLK2, DLL1, DLX4, DMBT1, DNAH2, DNAH6, DNM2, DNPH1, DOC2A, DOC2B, DQX1, DRC11L, DRC7, DRC9, DRGX, DRP2, DSC2, DSC3, DSG1, DSP, DTX2, DUOXA2, DUSP7, DUSP9, DYNLT3, DYSF, E4F1, EDAR, EEPD1, EFCAB10, EFNA2, EFNA4, EFR3B, EGLN3, EIF2AK3, EIF4E3, EIF6, ELAVL3, EME2, EN2, ENTPD2, ENTPD3, EPB41, EPB41L1, EPCAM, EPHA8, EPHB3, EPHX3, EPN1, EPN3, EPS8L1, EPX, ERF, ERFE, ERMP1, ERVV-2, ESRP1, ESRP2, ESS2, ESYT2, ETHE1, ETV3, EVPLL, EXPH5, F12, F2RL1, FADS3, FAM110A, FAM149A, FAM3B, FANCE, FARP2, FBLN2, FBRSL1, FBXO22, FBXO25, FBXO46, FGD3, FGF19, FGF22, FGF4, FGFR4, FHAD1, FHDC1, FHIP1A, FHIP1B, FLRT1, FLRT3, FMO4, FOLR1, FOSL2, FOXA3, FOXH1, FOXL2, FOXO4, FOXS1, FRMD4B, FRMD8, FRRS1, FSTL3, FTCD, FUT7, FXYD1, FXYD6, FYB1, FYN, FZR1, GAA, GABRE, GAK, GAL, GANC, GBP6, GBX1, GDF9, GFER, GFOD1, GGT6, GGT7, GJA4, GJB6, GJC2, GMCL1, GMDS, GNB1L, GNG13, GNGT2, GNPNAT1, GPHN, GPR137, GPR15LG, GPR160, GPR17, GPR20, GPR35, GPT, GPX2, GPX3, GRAMD2A, GRAMD4, GRAP, GRHL2, GRIK3, GRIK5, GRIN3B, GRIP1, GRK5, GRK6, GSDMA, GSE1, GSTP1, GTF2IRD1, GTF3C5, GTPBP3, H1-10, HAP1, HAPLN2, HAPLN3, HAPLN4, HAS1, HBM, HECTD3, HEPACAM, HES1, HIC2, HMG20B, HMOX1, HOMER3, HOMEZ, HOOK1, HOOK2, HPCA, HPSE, HRH3, HS3ST2, HSDL2, HSPA12A, HSPA1L, HSPB1, HSPG2, HYAL2, IFFO2, IFITM10, IFNLR1, IGFBP2, IGFL1, IGLL5, IHH, IKZF2, IL17RA, IL1R2, IL20, IL2RG, IL34, IL36G, IL6R, IMPDH1, INAVA, INF2, INKA1, INO80C, INPP5J, INSC, INSIG1, IRAG2, IRF6, IRX3, ISM2, ITGA3, ITGAM, ITM2A, ITPK1, ITPKC, JAG2, KANK4, KAT5, KCNG3, KCNH4, KCNIP2, KCNJ15, KCNJ4, KCNK12, KCNK6, KCNQ2, KCNV1, KCTD11, KCTD17, KCTD2, KDF1, KDM1B, KDM4B, KIAA0930, KIF16B, KIF1C, KIF21B, KIZ, KLB, KLF9, KLHDC9, KLHL2, KLHL26, KLHL3, KLHL30, KLHL35, KLHL40, KLHL6, KLK15, KLK6, KLK9, KRABD5, KRT1, KRT23, KRT27, KRT71, KRT77, KRT78, KRT79, KRT85, KRTDAP, KY, L3MBTL1, LAMA3, LAMC2, LAMTOR4, LAPTM5, LARGE1, LARGE2, LDLR, LDLRAD1, LEFTY2, LETM1, LFNG, LGALS4, LGALS7, LGALS7B, LGALSL, LGR5, LHX3, LHX6, LIG1, LIM2, LKAAEAR1, LLGL1, LMNTD2, LMTK1, LMTK2, LMTK3, LNX2, LOC728743, LONRF1, LOXL1, LPAR5, LRBA, LRP11, LRPAP1, LRRC2, LRRC26, LRRC37A3, LRRC56, LRRC8E, LRRN2, LSM7, LSMEM2, LSR, LTB4R, LTB4R2, LTBP4, LTN1, LUZP4, LY6G6D, LY6G6F, LYPD5, LYSMD4, MAD1L1, MALL, MAP2, MAP3K14, MAP3K9, MAP7, MARK4, MATN2, MCF2L, MCF2L2, MCOLN1, MELTF, METRN, MFN2, MFSD2A, MFSD2B, MICAL3, MICALL2, MIDEAS, MIEF2, MIEN1, MIF4GD, MINDY1, MINK1, MIOX, MIP, MKNK1, MKNK2, MKRN2OS, MLC1, MLF1, MMP25, MMRN2, MOB3B, MOB3C, MPIG6B, MPND, MPPED1, MPV17L2, MPZL2, MRPL21, MRPL34, MRPL39, MRPS18A, MSLN, MSMO1, MSRB1, MT4, MUCL3, MVD, MXD1, MYBPH, MYH14, MYH6, MYL11, MYL7, MYO1A, MYO1E, MYO5C, MYOM2, MYORG, MYT1, NADSYN1, NAGPA, NAPRT, NARF, NBDY, NBEAL2, NDE1, NDNF, NDRG4, NDUFS7, NECAB2, NFATC1, NHSL1, NIPAL2, NIPAL4, NKX6-2, NMRK2, NOL4L, NOTCH3, NOXO1, NPC2, NPNT, NPTXR, NPW, NPY4R, NRBP2, NRG2, NSDHL, NTF3, NTF4, NUCB1, NUMBL, NUP62CL, OCA2, OLFML1, OTOP3, OTUB1, OTUD1, P2RX7, P2RY1, PACSIN1, PADI1, PADI2, PADI3, PAEP, PAF1, PAFAH1B3, PAK4, PAK6, PALMD, PAPLN, PAQR7, PARD6G, PARVG, PASK, PATJ, PATL2, PAX6, PCDH7, PCMTD1, PCSK1N, PCSK9, PDK2, PDLIM2, PDLIM4, PDXK, PDZD2, PDZK1IP1, PEDS1, PEG3, PEMT, PEPD, PER3, PERM1, PERP, PFKFB4, PGAP2, PGC, PGLYRP3, PHACTR3, PHAF1, PHGR1, PIGN, PIGR, PIK3AP1, PIK3C2B, PIP4K2C, PIPOX, PIR, PITPNC1, PJA1, PKIB, PLA2G3, PLA2G4A, PLA2G4D, PLA2G4E, PLAC9, PLCD4, PLCH2, PLEKHA1, PLEKHA6, PLEKHB2, PLEKHF1, PLEKHG6, PLEKHM1, PLEKHM3, PLEKHN1, PLIN4, PLP2, PLPP1, PLS1, PLVAP, PLXNB1, PMEPA1, PNMA1, PNPLA2, POC1A, PODNL1, POLR2A, POLR2F, POMGNT2, POPDC1, POU4F1, PPARD, PPIP5K1, PPM1L, PPP1R13B, PPP1R16B, PPP1R1B, PPP1R7, PPP2R5A, PRAP1, PRB4, PRCD, PRCP, PRDM15, PRF1, PRICKLE3, PRKCZ, PRKD2, PROC, PROCR, PRODH, PROS1, PRPSAP2, PRRG2, PRRG4, PRRT2, PRSS22, PRTN3, PSD4, PSG7, PSORS1C1, PTPN3, PTPRU, PVALEF, PWWP2B, PYGL, PYGM, PYY, QRICH2, RAB11FIP4, RAB3IP, RAB40C, RAB5IF, RAB7A, RAC2, RAD9A, RALGAPA1, RAP1GAP, RAPGEF3, RAPGEF4, RAPGEFL1, RARA, RASAL1, RASIP1, RASSF10, RASSF6, RASSF7, RBM38, RCOR2, RDH13, REEP1, REEP4, RELT, REM1, RET, RFX1, RGS10, RGS20, RHBDF2, RHBDL1, RHBG, RHOV, RHPN2, RIMBP2, RIMBP3, RIMKLA, RIMS4, RIPK3, RIPK4, RMC1, RMDN3, RNASE12, RNASE7, RNF128, RNF185, RNF208, RNF225, ROGDI, ROM1, RPIA, RPL3L, RPP25, RRP9, RTL10, RTN2, RXRA, RYR1, S100A2, S100A7, S100A7A, SAC3D1, SACK1F, SACK1G, SACK1H, SBNO2, SBSPON, SCAMP2, SCNN1G, SCUBE1, SCUBE2, SDC1, SEC14L2, SEC14L6, SEL1L3, SEMA3F, SEMA4B, SEPTIN8, SERINC2, SERINC5, SERPINA12, SETD1B, SFTPA1, SFTPA2, SFTPC, SFTPD, SGSM1, SH3BP1, SH3BP2, SH3TC2, SHANK1, SHANK2, SHD, SHISA4, SHISA7, SHISAL2B, SHMT1, SIDT2, SIRT2, SIRT6, SIRT7, SLC12A6, SLC13A5, SLC14A2, SLC16A5, SLC22A23, SLC25A26, SLC25A37, SLC27A4, SLC29A1, SLC29A2, SLC29A3, SLC2A13, SLC2A5, SLC2A8, SLC2A9, SLC34A2, SLC38A8, SLC38A9, SLC44A4, SLC46A1, SLC46A2, SLC46A3, SLC47A2, SLC49A4, SLC50A1, SLC51B, SLC52A3, SLC5A10, SLC5A5, SLC68A1, SLC6A12, SLC6A19, SLC6A4, SLC6A9, SLC7A4, SLC9A2, SLCO2A1, SLCO2B1, SLX9, SMAD7, SMAP1, SMCO4, SMPD3, SMPDL3A, SNAP47, SORBS1, SOWAHB, SOX21, SOX7, SPAG1, SPATC1L, SPDEF, SPINK5, SPINT1, SPINT2, SPMIP6, SPOCK2, SPRYD4, SPTLC3, SPTSSB, SRC, SRL, SRPX, SSBP3, SSH3, SSTR3, SSTR5, STAP2, STARD10, STK10, STK11, STMN4, STUM, SULT1A1, SULT1C3, SULT2B1, SUN2, SYNE2, SYNGR2, SYNGR3, SYTL1, TACC2, TACSTD2, TAF4, TAS1R3, TBATA, TBC1D10A, TBC1D14, TBC1D22A, TBC1D26, TBX1, TCF24, TDRP, TEF, TENM2, TENT5B, TESK2, TEX264, TFCP2L1, TGFA, TGM3, TGM6, THAP11, THEM5, TIMP2, TJP3, TLE1, TLR8, TM4SF19, TMC4, TMC7, TMEM125, TMEM134, TMEM161A, TMEM191B, TMEM237, TMEM278, TMEM37, TMEM40, TMEM51, TMEM52, TMEM59L, TMEM63B, TMEM79, TMEM80, TMIE, TMPRSS5, TMSB4Y, TNFAIP1, TNFRSF8, TNFSF10, TNIP1, TNIP2, TNK1, TNNT2, TNS1, TOGARAM2, TOLLIP, TOM1, TONSL, TOP1MT, TP53I13, TP73, TPRN, TPSAB1, TPSB2, TPSD1, TRAF3IP2, TREH, TRH, TRIM11, TRIM31, TRIM7, TRPM5, TRPV6, TSEN54, TSNARE1, TSPAN10, TSPAN14, TSPAN15, TSPAN17, TSPAN33, TSPAN9, TSPO, TST, TTC39B, TTYH1, TTYH2, TUBA4A, TUBB8, TUFT1, TUSC1, UCN2, UGT2B17, ULK3, UMPS, UNC13A, UPK1B, UPK2, UQCC5, USP2, USP35, VANGL2, VAV2, VDR, VEGFA, VIL1, VIPR2, VPS13B, VSIG10, VWF, WDFY2, WDR47, WDR91, WFDC12, WFIKKN2, WNT2B, WNT3A, WWP1, XIRP1, ZBTB48, ZBTB7A, ZC3H12A, ZCCHC4, ZDHHC13, ZDHHC3, ZDHHC9, ZFAND2A, ZFP36L2, ZFPM1, ZMAT5, ZNF165, ZNF18, ZNF324, ZNF33A, ZNF385C, ZNF395, ZNF469, ZNF524, ZNF554, ZNF57, ZNF608, ZNF664, ZNF706, ZNF750, ZNRF3
Column: aaw0946_Tables_S1_to_S4.xlsx-Supplement_Table_3-Genes_No_longer_upregulated_by_p63mutSAM
Caption: Table S1

Genes (176): ABHD11, ABI3, ABI3BP, ABLIM3, ADCY4, ADGRE2, ALDH3B1, APLNR, AREG, ATOSB, BAK1, BMP2, BTN3A3, C11orf87, C11orf91, CADM3, CAPS, CCDC69, CCNA1, CCR4, CD177, CD248, CD83, CDYL, CEP164, CFAP157, CHST6, CNGA3, CNGB1, COL4A4, CORO2B, CPNE7, CREB5, CSF1, CSF2, CTSL, CXCL1, CXCL6, CXCR3, CXCR4, CYP3A5, CYP4F3, DDX60L, DHRS2, DPP4, DPYSL2, EBF1, ECE1, ENHO, EREG, ETV1, EYA4, FCRLB, FOSL1, GAD1, GALNT12, GALNT9, GDA, GFRA1, GGT1, GLI1, GLUD1, GLUD2, GPR161, GPR68, GPRC5C, GRIP2, H2AC6, H3C4, HBB, HEG1, HELZ2, HFE, HGF, HLA-A, HLA-B, HLA-C, HLA-F, HMCN2, HMGA1, HPCAL1, IGFBP1, IGFL2, IGSF8, IL17RD, IL33R, IL36B, INPP1, ITGB3, IVL, KCNAB2, KCNMA1, KCNQ3, KIFC2, LRP8, LY6E, MAFF, MAN1A1, MAPT, MEDAG, MNT, MSR1, NCALD, NFE2L3, NFKBIA, NIBAN2, NOVA2, NPSR1, NTNG1, OGDH, OVGP1, P2RX5, PAX8, PDE4D, PHF24, PKD1, PLAT, PLCXD3, PLEKHO2, PMP22, PNMA2, PNPO, PRDM1, PSD, PSORS1C2, PTPRB, RASL10A, RBPMS2, RELA, RGL1, RGS4, RHBDF1, RIN1, RIPOR1, RNF24, ROBO2, ROBO4, RRAGD, RTL9, S100A11, SCN1B, SDSL, SEPTIN9, SGCG, SH3BGRL3, SHROOM4, SIGLEC11, SLC16A4, SLC25A27, SLC26A9, SLC9A8, SNAPC4, SORCS2, SPN, SPSB4, STMN3, STXBP1, SYT1, TACR1, TAT, TIGAR, TMEM131, TMEM238L, TMEM86A, TNFRSF9, TRIM9, TRPA1, TUBB4A, VAX2, VWA2, WLS, WNT6, ZC3H11D, ZMIZ2, ZNF804A, ZNF81
Column: aaw0946_Tables_S1_to_S4.xlsx-Supplement_Table_3-Newly_upregulated_genes_in_the_SAM
Caption: Table S1

Genes (14): BMP4, BMPR1A, ESRP1, FGF10, FGF18, FOLR1, GLI3, IRF6, MSX1, SKI, SOX11, SP8, TBX10, WNT9B
Column: aaw0946_Tables_S1_to_S4.xlsx-Supplement_Table_4a-Genes_involved_in_isolated_CL_P_or_CP_in_mouse_KO_KD_models
Caption: Table S1

Genes (76): ABCA1, APOA1, APOE, ASS1, BARX1, BCL3, BMP6, CDH1, CDKN1C, CHD7, CHRNA4, CKM, COL11A2, CRB2, CTH, CYP1A1, CYP1B1, DHCR7, DLX4, DSP, DVL1, EPHB2, EPHB3, FGF4, FGFBP1, FGFR3, FGFR4, FLNB, FOLR1, FOLR3, FOXH1, FOXN1, FSCN1, FTCD, GJB2, GSTP1, HSDL2, HYAL1, IRF6, JAG2, KREMEN1, KRT14, LDLR, LEFTY2, MAFB, MARK4, MAT1A, MMP25, MT4, MYH14, NECTIN1, NOTCH3, PAX6, PEMT, PIPOX, PITX1, PKP1, RARA, RARG, RET, RIPK3, SALL1, SHMT1, SOX9, SULT1A1, TBC1D2, TBX1, TCN2, TGFA, TIMP2, TNNT3, TP63, WNT3A, WNT4, WNT7B, WNT9B
Column: aaw0946_Tables_S1_to_S4.xlsx-Supplemental_Table_4b-GAD_CL_P_genes
Caption: Table S1

Genes (28): ABCA4, ADGRA2, ARHGAP11A, BEST3, C16orf90, CKS2, COX11, CPNE3, CYP11A1, DDX1, EPHA3, FANCC, GSC, IAH1, IRF6, KLF16, KRT80, MELTF, METTL2A, NSF, PAX7, PDCD5, PIK3R5, PNLIPRP2, TMEM128, TPRG1, XPA, ZFP36L2
Column: aaw0946_Tables_S1_to_S4.xlsx-Supplement_Table_4c-genes
Caption: Table S1

Genes (25): ABHD17A, ADAM17, ANKRD27, ARHGAP29, BRF2, CMSS1, CNGB3, DICER1, EEF1E1, ESRP1, IFT38, LYAR, NNT, NTN1, RDH5, SCG5, SECISBP2, SPMIP5, SPRY2, STXBP4, TAS1R2, TLK2, TLN2, UTP25, WNT3
Column: aaw0946_Tables_S1_to_S4.xlsx-Supplement_Table_4c-Unnamed_8
Caption: Table S1

Genes (29): ABCD3, ADAT3, ALDH4A1, CD63, CNBD1, DLG1, DPY19L4, FGF10, FILIP1L, FOXE1, FRMD6, HLF, HSPA12A, MAFB, MRC2, PKDCC, PTCH1, RAB11FIP1, RAB3IP, RGS9BP, SEMA4D, SLC35B3, STX8, SYT14, THADA, TP63, WNT9B, YWHAQ, ZBTB49
Column: aaw0946_Tables_S1_to_S4.xlsx-Supplement_Table_4c-Unnamed_9
Caption: Table S1

Genes (19): DCAF4L2, EML4, GADD45G, GDF11, GOSR2, GOT1L1, INTS8, KRT7, MARCHF10, MMD, MYCN, MYRFL, NLRC3, NSG1, NUDT19, SCAMP4, SEMA7A, TAF1B, TRMO
Column: aaw0946_Tables_S1_to_S4.xlsx-Supplement_Table_4c-Unnamed_10
Caption: Table S1

Genes (21): ADRB3, CCNE2, CNOT2, COX7A2L, CSNK1G2, CYRIA, ENO4, GNG2, GREM1, GRHL1, KRT86, P3H2, SARNP, SERTAD4, SLX4, STX18, TDRD12, TMEM100, TOP1, TPM1, UBL7
Column: aaw0946_Tables_S1_to_S4.xlsx-Supplement_Table_4c-Unnamed_11
Caption: Table S1

Genes (15): BDH1, CLMN, DNAJC14, DNASE1, EIF4EBP1, ERCC6L2, FMN1, HHAT, KCNMB4, MMP16, PCTP, RPRML, SHTN1, SLC7A9, TP53INP1
Column: aaw0946_Tables_S1_to_S4.xlsx-Supplement_Table_4c-Unnamed_12
Caption: Table S1

Genes (14): ANKFN1, ARID3B, ARL17B, ASH2L, BTBD2, KLF11, KRT81, NDUFAF6, ORMDL2, PLCG1, SYNE3, TANC2, TBC1D23, TRAP1
Column: aaw0946_Tables_S1_to_S4.xlsx-Supplement_Table_4c-Unnamed_13
Caption: Table S1

Genes (12): CEP89, CYS1, ERCC6L2, KRT83, MSX1, POU5F1B, PTPRB, RYR3, STAR, SYNE3, VAX1, ZHX3
Column: aaw0946_Tables_S1_to_S4.xlsx-Supplement_Table_4c-Unnamed_14
Caption: Table S1

Genes (16): AVEN, CDC27, CLK3, CREBBP, CYB561, FAAP24, KRT85, LPIN3, LSM1, MKNK2, MMP19, NOG, POU5F1B, PTPRR, RUBCN, TFAP2A
Column: aaw0946_Tables_S1_to_S4.xlsx-Supplement_Table_4c-Unnamed_15
Caption: Table S1

Genes (13): ACE, ADCY9, BAG4, C17orf67, CHRM5, EDC3, EMILIN3, KRT84, MOB3A, MYL4, PYM1, RHPN2, TSPAN8
Column: aaw0946_Tables_S1_to_S4.xlsx-Supplement_Table_4c-Unnamed_16
Caption: Table S1

Genes (14): CYP1A1, DDHD2, DGKA, FYTTD1, GPATCH1, ITGB3, IZUMO4, KCNH6, KCNK18, KRT82, LGR5, MYC, PLEKHF2, SRL
Column: aaw0946_Tables_S1_to_S4.xlsx-Supplement_Table_4c-Unnamed_17
Caption: Table S1

Genes (10): AP3D1, CYP1A2, DCAF7, HSD17B3, KRT75, LRCH3, PLPP5, PMEL, WDR88, ZFC3H1
Column: aaw0946_Tables_S1_to_S4.xlsx-Supplement_Table_4c-Unnamed_18
Caption: Table S1

Genes (12): CDK2, CFAP418, CSK, DOT1L, DRC9, EFCAB13, KRT6B, LRP3, NSD3, SLC35D2, TFAP4, THAP2
Column: aaw0946_Tables_S1_to_S4.xlsx-Supplement_Table_4c-Unnamed_19
Caption: Table S1

Genes (7): FAABTP, GLIS2, KRT6C, LETM2, RAB5B, RPL35A, SLC7A10
Column: aaw0946_Tables_S1_to_S4.xlsx-Supplement_Table_4c-Unnamed_20
Caption: Table S1

Genes (10): FGFR1, KRT6A, LMAN1L, LMLN, NPEPPS, PAM16, PLEKHJ1, RAB21, SUOX, TACO1
Column: aaw0946_Tables_S1_to_S4.xlsx-Supplement_Table_4c-Unnamed_21
Caption: Table S1

Genes (5): CORO7-PAM16, CPLX3, IKZF4, KRT5, MAP3K3
Column: aaw0946_Tables_S1_to_S4.xlsx-Supplement_Table_4c-Unnamed_22
Caption: Table S1

Genes (6): CORO7, KRT71, LIMD2, RPS26, SF3A2, ULK3
Column: aaw0946_Tables_S1_to_S4.xlsx-Supplement_Table_4c-Unnamed_23
Caption: Table S1

Genes (5): AMH, KRT74, SCAMP2, TACC1, VASN
Column: aaw0946_Tables_S1_to_S4.xlsx-Supplement_Table_4c-Unnamed_24
Caption: Table S1

Genes (9): CDH1, CTNND1, ESRP1, FGFRL1, HYAL2, IRF6, JAG2, TGFA, TP63
Column: aaw0946_Tables_S1_to_S4.xlsx-Supplemental_Table_4d-Known
Caption: Table S1

Genes (10): ARID3B, KRT4, LSM7, MKNK2, PTGER1, RHPN2, SEMA4D, TACSTD2, ZFP36L2, ZNF365
Column: aaw0946_Tables_S1_to_S4.xlsx-Supplemental_Table_4d-New_within_40_TADs
Caption: Table S1

Genes (111): ABCA1, ACSL1, AIF1L, ANO8, ARHGAP25, ASAP2, ATAD3C, BAIAP2L2, BMP6, C10orf105, C11orf21, CAMK2A, CAMKK2, CAPN5, CCNI2, CDC50B, CDH23, CDH3, CDON, CEL, CLDN7, CLU, CNKSR1, COL17A1, COL6A1, CPNE9, CPSF1, CX3CL1, CYP24A1, DAPP1, DHRS1, EEPD1, ELF3, ESS2, FAM89B, FANCE, FBXL6, FBXO25, FYN, GAA, GAS2L2, GCNT3, GNG13, GPR153, HPGD, HRH3, HS6ST1, HSD11B2, IKZF2, INPP5D, ITGB4, KLK11, KLK9, LHFPL2, LSR, LYNX1, MMP28, MOB3B, MUC2, MUC3A, MYO15B, NAGPA, NDRG1, NPW, PAX6, PCDH7, PEG3, PEMT, PERP, PLEKHM3, PLVAP, PPP2R2C, PPP2R5A, PSCA, RALGDS, RNF185, SCNN1A, SCRT1, SCUBE1, SEMA3G, SLC38A8, SLCO4A1, SMIM5, SMPD3, SPRYD3, SSTR5, STAB1, STAP2, SYTL1, TDRP, TFCP2L1, TJP3, TMC6, TMEM278, TMOD1, TNFAIP2, TNNC1, TOP1MT, TREH, TUBB8, TUFT1, USH1C, VPS13B, VWA1, ZBTB48, ZBTB7B, ZMIZ1, ZNF296, ZNF395, ZNF608, ZNF750
Column: aaw0946_Tables_S1_to_S4.xlsx-Supplemental_Table_4d-New_outside_40_TADs
Caption: Table S1

Paper: PMC6494499 (part 2 of 2)
